Gene lists read by software from the paper's tables and supplementary files (Rummagene). Names were converted to human gene symbols, whatever the organism studied; row order is not kept.

Genes (6): CNGA3, COL3A1, GTSE1, TRIM58, WDR62, ZCCHC7
Column: fnins-14-00198.nxml--Gene
Caption: component 5. All the significant brain regions and SNPs are listed in Tables 5, **6**  Dominant SNPs (Z-Threshold = 2.5) associated with gray matter density on SNP component 12 by Parallel ICATRIM58ZCCHC7WDR62CNGA3COL3A1GTSE1

Genes (34): ADAMTS7, ATAD2B, AURKA, CHD7, CHRNB4, CNGA3, COL3A1, DLL3, DNMT3B, EHMT2, EIF4EBP1, ELN, GTSE1, HMGB1, HNRNPA1, LRRC26, NBEAL1, NHLH1, PKN1, PRKDC, PTK7, RAD54L, RBM12B, RBM4, RPL27A, RPL36, SCLT1, SFRP1, TEAD2, TRIM58, TSKU, USP49, WDR62, ZCCHC7
Column: fnins-14-00198.nxml--Ensembl

Paper: PMC7093057
